Paper: PMC9616819
Gene lists read by software from the paper's tables and supplementary files (Rummagene). Names were converted to human gene symbols, whatever the organism studied; row order is not kept.

Column: 41419_2022_5347_MOESM13_ESM.xlsx-PotentialCandidates-Unnamed_4
Caption: targeting protein-coding genomic DNA sequences of target genes were designed using Benchling (Biology Software, 202**1**)  Supplementary table 1
Genes (20): AURKB CDK16 CDK4 CIT CSNK2A1 CSNK2A2 DYRK1A DYRK1B HASPIN HIPK1 HIPK2 HIPK3 LATS2 MYLK4 PIK3C3 PIM1 PIM2 PIM3 STK17A TSSK3

Column: 41419_2022_5347_MOESM15_ESM.xlsx-Sheet1-gene_id
Caption: altered PARPi response in gynecological cancers have been published (Fig. 1A and Supplementary Table **3**)  Supplementary table 3
Genes (38): ATM BRCA1 BRCA2 BRD4 BRD9 CCND1 CDCA8 CDK12 DCLRE1C DYNLL1 EZH2 FBXO5 FOXM1 GABPA HMGB2 HSP90AA1 IL6ST MET MRE11 MUS81 NRP1 PARG PARP1 PDS5B POLQ PTEN RAD50 RAD51C RNF168 RPRD1B SLC7A11 TP53BP1 TWIST1 USP13 USP15 XPC XRCC1 XRCC3
